Paper: PMC7159188
Source: Rummagene, which extracts columns of genes from supplementary tables. Genes are given as human symbols even where the study used another organism, and not in the table's order.

Column: pone.0227547.s010.xlsx-Table_S3_revision_PLoSOne-Unnamed_1
Caption: genes, while 28 TFs were found to be common to hubs and HGS genes (**S4 Table**)  Transcription Factor–PPIs Database search (Enrichr) for regulatory transcription factors (TFs) described to hubs/HGS genes.(XLSX)  Click here for additional data file
Genes (68): ARHGEF15, ARL8B, ASPNAT, ATXN10, CALHM2, CC2D1B, CCDC59, CD5, CHMP5, CNOT8, CNTROB, COQ4, CRBN, DNAJC4, EDC3, EIF2S1, EIF3G, FAHD2A, GNG10, HACL2, HNRNPH2, HSD3B7, HYCC1, IFNAR2, KRCC1, LANCL3, LLPH, LOXL2, MAP1A, MTMR4, NKIRAS2, NLE1, NMI, NRIP1, OSBPL11, PAGR1, PIK3CA, PLPP5, PQBP1, PRR11, PTBP1, RBM34, RBM7, RNF138, SCLT1, SCML4, SIPA1L1, SNRPA1, SULT4A1, SYPL1, TARBP2, TENT2, TMEM123, TMEM165, TMEM167A, TMEM263, TSPAN4, TUBA1A, TUT7, UBAP2, UBE3B, WNT5B, YIPF4, ZNF430, ZNF493, ZNF675, ZNF768, ZNF99

Column: pone.0227547.s010.xlsx-Table_S3_revision_PLoSOne-Unnamed_2
Genes (63): AHR, AIRE, AR, ATF2, BCLAF1, BRF2, CEBPB, CHD1, CNOT3, CTCF, CTNNB1, E2F1, EED, EP300, ESR1, ESR2, ESRRA, FOS, FOXP3, HDAC2, HTT, ILF2, ILF3, JUN, LMO4, MAX, MYCN, NANOG, NCOA1, NFATC1, NFIC, NOTCH1, NR0B1, NR3C1, POLR2A, POU5F1, PPARD, PPARG, RAD21, RARA, RXRA, SMAD4, SMARCA4, SMARCB1, SMARCC1, SMARCC2, STAT1, STAT2, STAT3, STAT4, STAT5A, STAT5B, STAT6, TARDBP, TBP, TCF3, TCF4, TCOF1, TP63, TRIM28, UBTF, UPF1, VDR

Column: pone.0227547.s008.xlsx-S2_Table-Unnamed_3
Caption: could be classified in BP terms as relevant for thymus and/or immune system functioning (**S2 Table**)  GO Biological Process search (Enrichr) for DE genes of the modules tan, green yellow, and brown.Terms highlighted in grey correspond to thymus and/or immune system functioning.(XLSX)  Click here for additional data file
Genes (38): ABI1, ACAP3, AHI1, ALDH4A1, ALKBH2, ARRDC3, COPA, DCUN1D2, DHFR, E4F1, EML2, GBA1, HK2, IPO5, KPNA1, LTB, MEF2C, MRPS11, NENF, NFATC1, NSMCE2, NUP50, PDCD4, PDXK, PGGT1B, POLR3A, PRDM4, PRPF3, S100A10, SF3A3, SNAI1, TATDN1, TMEM86B, TRPM2, VAMP4, VTA1, WTAP, ZNF24

Column: pone.0227547.s011.xlsx-S5_Table-S5_Table_MirTarBase_search_Enrichr_for_validated_interactions_described_for_the_19_abundantly_expressed_miRNAs_and_the_63_transcription_factors_TFs
Caption: total of 11 out of 19 abundantly expressed miRNAs were found interacting with TFs (**S5 Table**)  MirTarBase search (Enrichr) for validated interactions described for the 19 abundantly expressed miRNAs and the 63 transcription factors (TFs).(XLSX)  Click here for additional data file
Genes (64): AHR, AIRE, AR, ATF2, BCLAF1, BRF2, CEBPB, CHD1, CNOT3, CTCF, CTNNB1, E2F1, EED, EP300, ESR1, ESR2, ESRRA, FOS, FOXP3, HDAC2, HTT, ILF2, ILF3, JUN, LMO4, MAX, MYCN, NANOG, NCOA1, NFATC1, NFIC, NOTCH1, NR0B1, NR3C1, POLR2A, POU5F1, PPARD, PPARG, RAD21, RARA, RXRA, SMAD4, SMARCA4, SMARCB1, SMARCC1, SMARCC2, STAT1, STAT2, STAT3, STAT4, STAT5A, STAT5B, STAT6, TARDBP, TBP, TCF3, TCF4, TCOF1, TF, TP63, TRIM28, UBTF, UPF1, VDR
